Paper: PMC9152999
Gene lists read by software from the paper's tables and supplementary files (Rummagene). Names were converted to human gene symbols, whatever the organism studied; row order is not kept.

Column: advancesADV2021005491.nxml--Screening
Genes (19): IKZF1, MPL, PHF6, SRSF2, RUNX1, KMT2D, ASXL1, IDH2, SF3B1, SH2B3, NRAS, PRPF40B, KRAS, EZH2, TET2, ATM, KLF2, CALR, JAK2

Column: advancesADV2021005491.nxml--Unnamed_3
Genes (20): MPL, EZH2, CALR, CCND2, KMT2D, RUNX1, NRAS, TET2, PHF6, PRPF40B, IDH2, SRSF2, ASXL1, KRAS, IKZF1, JAK2, KLF2, SH2B3, SF3B1, ATM
